Paper: PMC10119843 (part 2 of 2)
Gene lists read by software from the paper's tables and supplementary files (Rummagene). Names were converted to human gene symbols, whatever the organism studied; row order is not kept.

Column: 41422_2023_802_MOESM12_ESM.xlsx-DEGs_of_EC_subtypes-Unnamed_1
Caption: well-known cell type markers, we discovered several novel cell type-specific markers (Supplementary information, Fig. **S2**)  Supplementary information, Table S2
Genes (721): CAMKK2 BCL11A IFI27L2 ZWINT RRM1 PIK3C2B MMP2 EVA1A TBX5 JAM3 AQP1 H2AC14 ITSN2 NCAM1 OPTN FGF13 RAMP3 SPC24 CYP46A1 MYL9 HAPLN1 PLK1 NRP1 CD34 TMEM176B CDCA5 FLT4 DIAPH2 PROX1 GATA6 GJA4 RND3 ATXN1 SMC4 FBXO5 THSD7A SSPN DLGAP5 JARID2 TM4SF1 MRI1 KIF11 MXD3 GGH TACC3 PLEC ALDH1A1 ITIH3 CARD8 APLNR VCAN H2AX NR2F1 NUF2 ISLR TSPAN2 ANLN OGN IKZF4 ASF1B MPG TBX2 PLA2G4C MYLK TAL1 FLNA PALMD PRSS35 S100P PPFIBP1 ADAMTS7 CLSPN SNAI2 PLPP3 H2AC16 TFDP2 PARD3 PRSS23 PTTG1 S100A6 TUBA4A TBC1D1 DES CASP4 SLC38A1 FBXO17 IAH1 CXCR4 ORC6 HSPG2 EMP1 COL4A5 PDE5A TGFBR2 TRMT9B VSIR FZD10 CKAP2 EPHB3 MTUS1 NCAPG CENPV KIF15 PLAGL1 ESCO2 SEC24D HPGD SEMA5A CCDC68 DST SEPTIN11 DOCK8 PGAP4 PCDH7 ADAMTS9 CENPF ZFP36 INPP4B CAV1 H2AC20 CCDC8 PMP22 NID2 CXCL12 PTPN13 NCAPD2 KIFC1 VEGFC ARHGAP11A H1-2 CALCOCO1 CLDN5 SRPX REXO2 L1TD1 IL32 PLEKHG1 KLHL4 PREX2 SHCBP1 KIF20B USP18 ITPRID2 SOCS3 EGR1 TIE1 PRKCB NCAPH NCKAP5 AURKB EPHB1 C6orf141 TRPS1 LPCAT2 PGM5 CKAP2L HOXB4 PCOLCE CAV2 BCHE PRRG3 MYADM ALOX5AP ZP2 DIAPH3 MADCAM1 CEP55 ZNF608 IGFBP3 H1-4 ARHGEF15 SIPA1L2 RAD51AP1 DOCK5 CKB PALLD MYCN MELK SLC41A1 CDCA4 GPC3 NEK2 PCDH17 GUSB EFNB2 DEPP1 PDPN ANXA2 SLC16A3 FAM124B C21orf58 EFEMP2 PROCR MGMT EFNA5 PLIN5 ABL2 FANCI H1-1 EDN1 SSUH2 BIRC5 RACGAP1 COL5A1 FILIP1 PDLIM1 SH3GL1 MOXD1 SRGN S1PR3 AURKA CKS2 TMEM37 ADGRL4 CLIC4 YJU2B BZW2 CFLAR CCNB1 PECAM1 PGM1 NDC80 LTB EDNRA COL3A1 CENPE SOX18 MFNG C1orf21 TTC28 NOTCH4 DENND11 SERPINE2 CIT AFAP1L1 SMAD6 GRN MEST SAT2 TNFSF10 CDH11 PCLAF HJURP C1orf54 ARHGEF40 NDRG2 SGO2 NKAIN4 ANGPT2 H1-3 KIT CDK6 GJA1 HMOX2 CDKN3 PCDH9 NHERF2 ODC1 HEG1 ARHGAP18 FBXO25 PPP1R12B MCAM CPNE5 COL1A2 COL27A1 HOXB5 TTK GSTA4 PLAC9 PMEPA1 RRM2 MAD2L1 MCM7 NOTCH1 SDC2 TK1 PHF19 PIMREG TBX1 KNSTRN STON2 MEIS1 SLC27A3 TUBB2A LRRC17 MYBL2 CD248 SAMD5 NINJ1 ELMO1 DAAM1 PDLIM5 TNFRSF1B TOP2A GLCE GGT5 TSHZ2 OAS1 PIEZO2 MLF1 CENPM PCLO COL15A1 ATAD2 RGS2 MKI67 OCIAD2 PTPRD TPD52L2 GLIPR2 F11R CAVIN2 MCFD2 EFCAB14 LYVE1 KPNA2 SEMA3G GIT2 QPRT FANCD2 ALDH1A2 BUB1B ANXA1 MGST2 BCAM RAPGEF1 COL9A3 CLEC2B PLS3 CD40 TYMS NOTCH2 HBZ DEPDC1 NOSTRIN HEY1 NES KIF20A COL2A1 PBX1 ARHGEF26 PALD1 UBE2S UTRN GIMAP7 DLL4 SMAGP MAF SMYD2 MAGED1 CENPW CKAP5 COLEC12 TEK MYCT1 CADM1 PLEKHH2 PMM1 RHOB HMGB2 FRZB MFAP4 TSPAN13 H3C8 RARRES2 PREX1 UNC5C VASH1 SKA3 CDK1 NTS PCDH1 PRKG1 PLVAP TPM1 PCDH12 CRABP2 INCENP FAM13C PTN OSR1 ATP13A3 PKDCC FZD1 SPARCL1 NEURL1B F10 TUSC3 RAB3IL1 H3C2 KRT8 PRC1 GSN CENPN SMC2 TCF21 USP1 GJA5 CCN1 THBD CENPH PCDH18 TFPI2 CXADR SAT1 FCGRT ABCA1 THSD1 S1PR2 ADGRF5 CD9 P2RX4 AHNAK SMAD1 SP110 RNASE1 AGRN HIF3A COL4A6 RUNX1T1 TMEM176A PTCH1 EFNB1 MECOM PEG3 PLAAT3 CCDC80 DIPK2B PBK IGFBP5 MEIS2 SETBP1 MAP4 MTSS1 CIP2A HOXA5 CNTN4 JAG2 GTSE1 MICAL2 CENPU FLNC KIF22 WNT2 CCL21 ESAM LAPTM5 GMFG CD93 SH3BP5 SPAG5 LTBP1 LAYN DNAJC9 CENPA SLC43A2 GPC6 EGFR GIMAP1 SMARCD3 MMRN1 TNFRSF19 CDCA3 HLA-B TNFRSF1A CA4 PJA1 JAM2 ASPH SEMA5B CDCA2 MGST1 GYG1 ZNF493 CDC20 COL5A2 TSPAN18 ZNF397 CKS1B H2BC9 KIF4A CDH5 SULF1 LITAF SELENBP1 CYB5R3 COL1A1 GMNN PTK7 LGALS1 HAS2 LIMS2 FZD7 ADGRL2 KBTBD11 CNTFR TAGLN PLEKHA5 NFIA CCBE1 PDGFRA SFRP2 OAF LRP1 DISP1 PCNA MRPS6 SCN7A P4HA1 PNP TMEM38B IQGAP1 EMCN BMPR2 POLE4 GSTM3 CCNA2 IL33 CD47 PPP1R2 H2AC11 FOXM1 ENC1 DTYMK RASAL2 DOCK9 PRKCH RSPO2 TRPC6 PTPRM KIF23 KCTD17 CDCA8 EMP3 RGS3 C1orf115 NUDT4 BEX2 TRIP13 OLFML3 GIMAP6 RNF141 FAT1 DAB2 ZEB2 ARHGAP28 H2AC12 BNC2 EPAS1 FILIP1L EFNA1 BUB1 RAB34 RNF19A RPS6KA2 ARSI TCN2 SKA2 TPX2 CYYR1 ALDH2 DDR2 FZD2 CCNB2 HOXB3 SERINC2 NUSAP1 MAST4 LTBP4 DDX39A PRND COL14A1 NFIC UACA CMBL SIRPA SLIT3 KIAA1671 AKAP12 SLFN5 PLAT PLEKHA1 SYNJ2 WWC3 CAVIN3 TFF3 CYTL1 ITGA9 TSHZ3 SPC25 SFRP1 COL6A1 ROR1 LAMC1 COL6A3 BAMBI TACC1 ROBO2 NPR1 KIF14 TOX2 CD109 UBTD1 THBS1 PODXL SLITRK6 H2AC17 COLEC11 H1-5 GTF3A HOMER1 PRNP SP100 LHX6 COL16A1 SELENOP VWF MRC1 ADGRL3 DACT3 LAPTM4B FAM110B STOM TSPO CCN2 FOSB MYZAP UNC5B SLC5A3 TGFBR3 NEXN PTX3 MMRN2 RPA3 UBE2T RELN CTSZ CDA PDGFRB CETP CCNF HSDL2 SACK1D KIF2C ST3GAL1 SYNGR2 ERBB2 ANTXR1 ITGA5 SPDL1 COBLL1 POSTN PAPSS2 PTPRB ICAM2 AGPAT1 RBMS3 NR1H3 IGFBP7 KNL1 CENPK IRF2BPL SEPTIN6 SNX2 SGO1 MFAP2 SNRK ASPM ACVRL1 TUBA1C DCN GLI3 NEDD9 RRAGA ZFHX4 LAMA4 SRGAP3 IL7 SOX13 HMMR ATP2B4 FURIN ADCY4 PRR11 BEX1 CDC42EP3 SNX10 CAVIN1 LAMB2 PKIG UBE2C DHFR FBN2 CD36 ECT2 BLVRA ACE C7 IGDCC3 SULT1E1 ROBO4 SLC2A6 NPDC1 DSE MAN1A1 PDGFB CLEC14A ITPR1 CD59 PDGFA ITGA8 TGM2 MPP1 LIFR FLRT2 LMNB1 NDRG1 NAV3 FZD6 ADAM15

Column: 41422_2023_802_MOESM12_ESM.xlsx-DEGs_of_NC_subtypes-Unnamed_1
Caption: well-known cell type markers, we discovered several novel cell type-specific markers (Supplementary information, Fig. **S2**)  Supplementary information, Table S2
Genes (699): DPYSL2 GJA1 BEX1 TLN1 EGFR KLC1 DRAXIN MEF2C NDFIP1 SPAG5 NES COL2A1 HBZ CRMP1 TOP2A FZD10 DLL3 PCOLCE FCGRT OSR1 CDCA3 PLXNA2 DCTN3 SLIT3 TIMP1 NR2F2 H1-4 ZIC4 DUSP6 PALM2AKAP2 ELAVL4 H1-5 SRGAP3 CCDC34 PRTG FZD7 FDFT1 B2M VAMP2 SYP UBE2C CDH2 HEBP2 MIS18A ARPC1B OLFM1 MELK PCLAF KIF1A TMEM97 CENPE PLP1 CREB5 TTYH1 TGFB1I1 PPP2R2B RUFY3 CENPW MAP1B CTSC ETFB CD151 HS6ST1 CAP2 RBFOX2 TSPAN18 EVA1B ZWINT MGST1 CDCA5 KLF7 MAPK3 QPRT APLP1 NRARP PRPH H2AX LIX1 SFRP2 LIMA1 VCAN DEPDC1 CENPH SYNE2 SULF1 FAIM2 SCG2 SPP1 ELAVL2 PAX3 HES6 DPYSL5 NCAM1 TUBB3 PIMREG PLXDC2 TAC3 RABEPK FASN BEX2 KIF4A CKS1B TGFBR2 PLCH1 KIF20A CIP2A RAD51AP1 PLPP3 MOXD1 PDLIM2 COL5A2 MAP6 NFASC BASP1 HMGCS1 SARAF RAMP1 NID1 CCDC85C KANK2 CERCAM EDNRB KIF23 APLP2 TNS2 SERINC1 SEMA5B KIF15 PEAK1 NFIA NACAD DBH LDLR NDC80 LRRN1 CELF2 IL11RA PCSK2 S100A11 CDH11 NCAPH FGFR1 CENPN IFITM2 FBXO5 PLEKHH2 FZD3 SHISA2 KIF5C PLAC9 PLAGL1 CKAP2L CDKN2D NHSL1 MXRA8 GDAP1L1 SLC38A1 CRIP2 MSX1 PAX7 NCAPG RHBDL3 FGFR3 MYT1 CHGB BIRC5 PHOX2A FRMD4B SCN3B LGALS1 ISL1 COL6A1 NKAIN4 PENK H1-2 AMD1 NSG1 ADD3 SCD NBPF1 SGO1 MXD3 DPPA4 KNL1 CENPU BOC TAGLN3 PCDH9 TCEAL7 POU3F2 SOX10 NR3C1 DDIT4 NEXN OGN ZIC1 SPARC SPC25 TMEM35A STMN4 ROR1 CELF4 LDOC1 ENO2 EDNRA UACA GAS7 DSE COLEC12 ZC2HC1A DHCR24 SLC8A1 ZFHX3 GNAO1 NID2 H2AC12 HMMR SYT4 HMGB3 CDK1 MAPT SHD PROM1 SETBP1 UTRN MEIS2 SULT1E1 BCAT1 FAT4 TK1 SYT11 PBX1 POU3F4 IGFBP5 C7 DNAJC9 DEPDC1B CD248 PLOD2 INTS6L ERBB3 KLHL23 SERPINH1 OCIAD2 SMC4 ASCL1 SLC5A7 COL4A1 HRH3 PXDN MAP1LC3A CDKN3 DLGAP5 SRRM3 H2AC20 SORBS3 MDFI COL12A1 CALCB GPC3 PTPRD RRBP1 EMP3 SKA3 FAT1 ZFHX4 USP1 AHNAK TACC3 GAP43 PLS3 ATP1A3 FANCI PEG10 RIMBP2 HIF3A KIF5A TBX5 TMEM47 MAPK10 MYL9 ODC1 DOCK10 PAM PCDH7 RTN3 CDH19 SLIT2 TUBB4B SPINT2 ECT2 SETD2 HAGH CCDC112 VCL KCTD12 PDGFRA RRM2 YWHAG EGFLAM ASPM DTYMK CRABP2 PRCD TYMS GNG3 INCENP CKAP2 BMP4 EML1 RAMP2 MFAP2 CENPA PCP4 ISLR CLSPN HELLS CCNB2 KPNA2 S100B H2AC17 PSRC1 NCAPD2 CXADR ORC6 CDCA4 TMEFF2 HOXB5 CACHD1 SNCG EML5 MAST4 POSTN AFF3 TFAP2A MKI67 LTBP4 REST VWDE KIF22 PCDH18 THSD7A TFPI FOXM1 ARL4A BUB1B FGFBP3 CENPF MYLK ARHGAP5 LMNB2 AGO1 RAB3A ZNF503 TPX2 SNTB1 ATCAY RACGAP1 SOX5 PDGFRB SELENOP KIDINS220 GDAP1 CDK6 PTPN13 MRC2 BCL2L12 ZNRF3 NOVA1 CKS2 PTTG1 COL9A3 ADAMTS1 CNN2 ADGRV1 COL6A3 FSTL1 ITSN1 ZBTB16 QDPR FBXO17 MIB1 KIFAP3 INSM1 MPZ RFX4 HMGB2 COL1A1 ABCB1 CENPK CASZ1 LRRN3 MAD2L1 HMGA2 EFNB3 COL5A1 ZBTB18 RSPO2 CCDC184 GYG1 IGDCC3 PCMT1 SPAG9 FAT3 VAT1 PDE5A RAI14 TAGLN CCNA2 DBF4 STMN2 MXD4 TXNIP H2AC11 CD9 FZD1 H2AC14 CHRNA3 DTX4 LGI4 PRKCB S1PR3 IFITM3 PHLDB2 VANGL2 RTKN2 MAP3K20 TMX4 TMEM123 CXCR4 FKBP1B BCHE SPARCL1 SMC2 UBE2S WASF1 NCKAP5 MEST LOXL2 RTL8C ARID5B MLLT11 DCX C14orf132 MMP2 EZH2 TMOD1 MID1 DNAJC1 KIF21A SNAI2 NEFL PLK1 TCF7L2 PRR11 SOX1 TET1 JAG1 TCF21 DNM3 HIC1 BUB1 FOXD3 FAM13C SEZ6L2 RGS16 UNC5C COL3A1 UCHL1 TUBB2A MYBL2 CCDC8 ITGA4 NR2F1 RARRES2 STARD13 SLC18A3 GTSE1 PTPRZ1 SCRG1 FZD2 CADPS KIF11 DDC OLFML3 INA CKAP5 SIVA1 NFIB SYT1 NEFM CCDC28B COL14A1 TPPP3 RAB6A NOTCH2 CCBE1 PHACTR2 TMEM106C NBEA FADS1 MIS18BP1 CXCL12 RGS2 SERPINB6 DDR1 DIAPH3 RPS4Y1 H1-1 RUNX1T1 LRRC17 CDH6 PLK2 ARL6IP1 POU3F3 MSI1 CDKN1C CELF3 ITGB3BP PARVA WWTR1 WLS ELK3 HES5 CDK5RAP2 CNP ZFP36L1 DDR2 SAMD11 ELAVL3 FLNA CCDC80 CDC20 DCN SLC4A8 MSX2 JAM2 PHGDH SLITRK6 RTN1 ZEB1 PGF GFRA1 DPYD KIF2C MMRN1 KIF3A CSRP2 DPYSL3 ITPR1 NUDT1 ILDR2 SRRM4 AKAP6 COL6A2 SEPTIN6 TOX3 PRC1 COL9A2 THBS1 ANP32E DAB2 MNS1 GABRB3 UBE2T PCSK1N PTK7 TSHZ2 CNTN1 PIEZO2 AURKA SGO2 BCL11A TLX2 SCG3 GFRA2 LITAF NCOA7 MEIS1 NSD2 GDI1 PHF3 BAALC POU2F1 CNTFR WNT7B ACTN1 CPE PLAT HJURP PLD3 INSC CDON ICA1 PLEKHA5 ANK2 WASF3 NFIC CCN2 CCNB1 DACH2 PMP22 PAQR6 SNAP25 KIFC1 IGFBPL1 NRP2 CDCA2 FNDC5 CTNND2 PTN HAS2 SOX2 RND2 GRB2 WNT2 OPTN LY6E TERF2IP ATP1B1 PGM2L1 DHFR CDCA8 GNG4 PPFIBP1 SPDL1 GMNN MSI2 LRIG1 LBR KIF20B DCC ONECUT2 NUF2 MTUS1 SLC15A3 SLC2A1 DNAJC12 NRP1 RAB34 DACH1 LXN ESCO2 DES GPX8 DUSP4 FBN1 HSPB1 OLIG3 CRB2 ANLN TSHZ3 KIF14 ATAD2 EPB41 RRM1 PBK SCG5 MAPK8IP2 EFNB1 MFAP4 MCAM DAAM1 COL1A2 HOXA5 FN1 HMG20B ZIC2 FKBP10 NUSAP1 TTK AURKB COL4A2 SPC24 ITM2C CIT TLCD3B EFEMP2 L1CAM NPR3 CCN1 LAMA4 RIMS3 RBMS1 LMNB1 SDC2 GATA3 H3C2 TUBB6 ATP6V0B MFNG TMPO EPHA4 PHF19 H1-3 C21orf58 FOXP1 CLASP2 ARHGAP11A

Column: 41422_2023_802_MOESM12_ESM.xlsx-DEGs_of_MP_subtypes-Unnamed_1
Caption: well-known cell type markers, we discovered several novel cell type-specific markers (Supplementary information, Fig. **S2**)  Supplementary information, Table S2
Genes (729): CENPE CMIP EGFL7 NCAPD2 LY96 KNL1 ESAM HJURP RAB37 H2AX PDK4 RCN1 CNN3 ARHGAP4 BAG3 USP36 RPS6KA1 TUBA1C POGLUT3 NUSAP1 NPL ADAP2 SLC37A1 ATP6V0A1 FGD4 UNC93B1 TIMP2 CD52 ASGR2 VCL ICAM2 RAB27B PRKAR2B NINJ1 SLC40A1 CAPN1 C1orf162 NR4A2 C19orf38 RRM2 NIBAN1 CDCA2 DBF4 PSTPIP2 CDKN2D MEF2C MTSS1 CCL4L2 MAP1A MAD2L1 JMJD6 TNNI3 HNRNPA0 SRC GFI1B TBX3 ARHGAP6 CDCA8 TAL1 NDUFAF3 WWP1 KIFC1 TTYH3 PDE3A SELP CORO1A PDCD10 TMEM40 ICAM3 MEX3A KALRN NCKAP1L DEPDC1 MICU1 IFRD1 PRMT1 ORC6 P2RX1 SEPTIN11 FGL2 FNBP1 VSIR CTSB RGL1 CD84 KIF2A ITGB7 PBX1 TTK FKBP10 C1QA GAPT CD74 H2AC20 DIAPH3 HLA-B A2M PLP2 HLA-DPB1 MT2A CLEC7A CD36 PIP4K2A GNAQ GMFG RIPOR3 RPS6KA3 NR2F2 CMTM6 CD44 CCL3L3 AURKA DNM3 HSPA6 CMKLR1 LY6G6F MS4A7 GLIPR1 RNF26 NKG7 BCL2L12 ATF3 FAM107B CDCA5 GPC3 MKNK1 PTGS1 RAB11FIP1 RHAG MELK RAMP2 TUBB4B SKA3 AAK1 HAVCR2 CENPK UCP2 UROD PALM2AKAP2 TEAD2 KLF2 EFHC2 DHRS9 CENPW MAP3K8 GATM ARHGAP18 CAMTA1 SAE1 THEMIS2 PDE5A CA2 NRGN C1QC PHGDH HCLS1 LAGE3 H1-5 PTAFR PDLIM5 SLC38A1 TNFSF13B NRP1 S100B UBE2S DAAM1 RAC2 TNFRSF11A CCL3 CD9 PRC1 PPDPF ATP2A3 PARVB CDCA3 FBXO5 CCNA2 KIF14 STXBP2 RGS19 CRABP2 TSC22D3 FKBP4 SPC24 CKAP2 SOX11 CCND3 BET1 DEPDC1B C3AR1 RPS4Y1 LAMA4 TPX2 CD226 MAF CD302 KIF2C SKIC8 SELENOP MAP1B PLXND1 HIGD1A PCOLCE CD7 NR2F1 NCAPH CDKN3 BUB1 MKI67 KPNA2 SOX4 CCNB2 CDK5RAP2 RUFY1 TMEM106C TSPAN7 BEX3 CDC20 TNIK MZT1 CRYBB1 CELF2 CDH11 GPR183 TK1 ABCC5 LMNA CGRRF1 SLC37A2 HSPB1 PER1 RBPMS2 TMEM98 COL1A2 TMEM91 POLD2 GADD45B NFE2 FGR ZNF503 SCO2 SPRED1 DTYMK GP1BA TIMP1 KIF4A HRH1 ANP32E NUF2 SMIM1 INCENP RGS18 CCL4 CD28 HEXA TCF21 TPM1 F2RL3 CD163 PRR11 CSE1L MYL4 ENAH TUBB2B DDX39A FXYD5 GRN ITGA2B GP9 SFMBT2 PRR13 TROAP CALD1 ACY3 COL6A2 MEIS1 ID1 HMGB2 MAFB KNSTRN PKIB H1-1 MGAT1 H2AC14 C1QB TES LST1 PCLAF HMOX1 PARVA CAPG GPSM3 HPCAL1 RAB34 MCOLN1 LGMN MS4A4A CYTH4 MDK MYL6B GNPDA1 LY86 MAX TOP2A CEBPD PPP1R14A RARRES2 CSRP1 MNDA BIN2 HOXA5 MTUS1 F2R CCNB1 SERPINB8 AP1B1 EPS15 CSTA VSIG4 SLCO2B1 ITGB3 HMMR HSPA1A CDK1 PLD4 SPDL1 AKAP19 VASP DIAPH1 RNF213 LTC4S LEPROT IGF1 SPX PDLIM7 CYTIP SP110 THBS1 PLA2G15 MACROH2A2 CCNF SULT1E1 TMEM106A RAB3IL1 CAVIN2 ARHGEF39 PYGL COL1A1 SLC2A3 TUSC3 SELL HLA-DRA RHNO1 NFIA KIF20B CXCR4 PARPBP OTULINL TAGLN2 RAB33A HERPUD1 GTSE1 MFAP2 LILRB5 TACC3 IGFBP4 TYMS MAGED2 DNAJA4 PARVG TUBA4A MPIG6B RBP1 ANXA1 ALOX12 TRAF3IP3 CCR1 APBB1IP HMGB3 ASF1B MAFF MAN1A1 GRAP2 FCN1 RGS10 IQGAP3 MPEG1 KIF18B CCDC34 BRI3 LPAR6 NUAK1 PLAC8 TIMD4 SGO2 SPARC SHCBP1 PCDH12 BUB1B JUN MYO1F SMC4 PRPS1 CD14 PLK1 ABCA1 LAPTM5 PNP GPSM2 BLVRB STK17B CXCL3 COL5A2 PLS3 CTSL GPAT3 PAK1 RBFOX2 CD48 NCAPD3 TGFB1I1 RILPL2 H1-2 NNAT BLVRA ETS2 CARHSP1 LIPA TSC22D1 TENT5A CCL5 GGTA1 GCSH SPN LCN2 TESC NME1 LSP1 CLK1 DAB2 HSD17B11 SKA1 CD1C ARHGAP11A CKS1B LGALSL DGKD EVI2B PCMT1 SPC25 GADD45A GATA1 SRSF8 S100A4 NFIB ANLN BMP2K PTTG1 JAML MAPRE1 WIPI1 IFI30 NT5C3A RHOB PFN2 CENPM TGFB1 VCAN DNAJB11 SLC15A3 COL24A1 UPF1 RPA3 CENPF STX11 MDFI BUB3 HEXIM1 THOC2 COMMD7 TBPL1 MARCKSL1 ELOVL7 ELF1 COL3A1 CTSZ SPP1 NCAPG HLA-DMA AXL EHD3 CNST ITPR2 EZH2 CIT NR4A1 IER5 LIMS1 CCDC69 PTPRC UBE2T SLC9A9 NAIP SMC2 CDKN2C ARRDC3 S100A6 BCL2L1 PMAIP1 HSPA1B PYCARD SNAI2 MYLK SGO1 KIF11 NSD2 HPSE AURKB HPGDS CISD3 ECT2 PTN PSRC1 KIF22 CKS2 FCGR2A ACTN1 CREG1 ABCG2 MRC1 AGR2 ZFAND2A MTPN BTK DR1 TMEM50A VDAC3 MYH10 BIRC5 SORL1 FHL2 MYH9 BRMS1 ILK STOM FGFR1OP2 RANGAP1 CIP2A CCDC28B HSPH1 GNG11 PHF19 MCUR1 FYB1 RNF141 TTF2 DERL3 PTPN7 PDLIM1 FAM174C AP2A2 SDC2 MPP1 PLK4 GUCY1B1 PRAM1 DNAJC15 RAD51AP1 CKAP2L LTBP1 UNC13D PLBD1 CYBB TUBB1 RRM1 SPAG5 CLU SAXO6 LCP1 C21orf58 ADAM9 LYZ FBLN1 TMPO CD53 PF4 H3C2 RAB8A FCER1G CDC25B SH3BGRL2 TLR4 SERPINB1 LMNB2 RPS19BP1 MAST4 GPR34 EPB41L3 ANXA4 SSX2IP TSPYL2 ATP1B1 MMRN1 ENOPH1 CSF3R MIS18BP1 TPP1 CSF1R LRRK2 STAB1 TYROBP TPM2 ETFA IDH1 CD37 C12orf57 ESCO2 CTSH DLGAP5 CMTM5 ASPM ITGB2 ZYX CPPED1 CEP55 H1-3 ABI3 MAPRE2 FOXM1 SKA2 IFITM3 PSMB8 NREP HLA-DRB1 CD4 RNASET2 PPBP TXN CD1D TSPAN32 SESN1 GP6 DMTN HOXB5 FN1 ARL6IP1 NME4 NEK2 LMNB1 KIF23 ZWINT HLA-C FERMT3 RACGAP1 SAMSN1 CD47 PEG10 LRRC25 HIPK2 H2AC17 PTPN12 CTDSPL HEMGN CASP1 DBN1 CLEC1B MYL9 NEXN CKAP5 HLA-DPA1 RNASE1 MYO1G CCDC18 SNCA TMSB15A CDK4 DOCK8 RUBCNL CTSS CCDC167 SLC7A8 FOLR2 DPP7 ZBTB16 MTURN VAV1 TSPO NDC80 LIMD2 FLNA GAS6 G2E3 CENPN POU2F2 NAA38 UBE2C KIF18A DNAJB4 CMAS TREML1 HIF3A FAM111A GAMT PYCR2 RASGRP2 KIF20A ANKRD44 FKBP1B BIN1 PAFAH1B3 COL6A1 SLA2 SCPEP1 DNAJB1 ZNF428 ALDH2 COLEC12 CACYBP KIF15 MXD3 WAS PLAUR TRIM58 TREM2 ID3 LYVE1 CENPA RHOG FAXDC2

Column: 41422_2023_802_MOESM12_ESM.xlsx-DEGs_of_PE_subtypes-Unnamed_1
Caption: well-known cell type markers, we discovered several novel cell type-specific markers (Supplementary information, Fig. **S2**)  Supplementary information, Table S2
Genes (271): CENPN PXDN SPC25 SPC24 PLS3 GTSE1 CDCA5 AURKA KIF23 SPARC GPSM2 IFITM3 SPDL1 CENPW RANGAP1 CDK5RAP2 ZNF428 FLNA SGO2 PTTG1 H4C5 DYNC2I2 ID2 H2AC11 PDE5A TOP2A SKA1 MYBL2 H2AC14 NEK2 NDC80 CKAP5 FANCI DTYMK TPX2 MFAP2 HADH UBE2C TMPO KRT18 KIF20A KIF5B TACC3 H2AC16 PTN ASF1B DDAH2 NCAPD2 ECT2 PBX1 CENPU COL5A2 CCND1 BRCA2 ARL6IP1 RBMX CENPK MARCKS CIT MDFI TTC3 RAB34 KDM5B H2BC4 H1-2 CKAP2 PHF19 PDIA6 KIF2C H2AZ2 CDCA3 SPAG5 VRK1 SOX4 MARCKSL1 TMEM106C H1-5 TPM1 DBN1 FOXP1 CENPM ACYP1 FSTL1 CRABP2 YTHDF2 DEPDC1 TTK ESCO2 TRIM44 ATAD2 PTTG1IP H2AC17 DBF4 KRT8 FBXO5 TPM4 ZKSCAN1 EGR1 QPRT VCAN DHFR GPC3 CCNF HMGA2 NUF2 ENAH KIFC1 ZDHHC12 NUSAP1 CDK1 C12orf57 NSD2 H2AC20 BUB3 KIF4A CKAP2L H3C8 ACTG1 RRM1 TET1 HMMR MZT1 IER2 CCN2 CDC20 APP H1-4 CCND2 TMSB10 RPA3 NCAPG2 CKS1B MYO1B PLK1 CENPE FN1 CD24 MEIS1 LBR TK1 FOS PRR11 CBX1 KNL1 KIF11 NUDT1 JADE1 ASPM NR2F2 COL3A1 ORC6 SMC4 SMC2 SMARCC1 SSR2 CENPL LRR1 CENPF KIF20B ZWINT SMARCA1 KHDRBS1 RAD21 CNN2 JPT1 ARHGAP11A CDCA8 BUB1 CDK6 COL1A2 KIF14 CCDC34 KIF22 HMGB2 TPM2 SKA2 PKM DLGAP5 ANKRD11 HJURP ID3 RBP1 VGLL4 CMC2 KDELR1 CCDC167 BUB1B NFIA NREP PPIB CCNA2 H3C2 UBE2T TMSB4X KIF15 H1-3 NCAPG NFIB SHCBP1 DIAPH3 CKS2 GNAI2 JUN MXD3 PCLAF NR2F1 KMT5A MDK H2AX VIM ARHGEF39 SEPTIN11 NOP53 MIS18BP1 MAD2L1 VDAC3 CALD1 TYMS HSPB1 YWHAZ ANXA2 MIF AURKB MEX3A H2AC12 PBK CIP2A CCNB2 DDX39A S100A11 KNSTRN SGO1 RACGAP1 LIMD2 RRM2 CCDC88A CCNB1 KPNA2 RBFOX2 BIRC5 USP1 NCAPH CDCA4 SOX11 TUBA1A TUBB2B PRMT1 ANLN ANP32E RHEB PNRC2 STMN1 NCAPD3 ZFP36L1 BAZ2B MKI67 KIF18A CR1L CDKN3 CDCA2 INCENP ZNF462 CLSPN NONO TMEM98 FOXM1 CDKN2D NME4 PRC1 CENPA UBE2S
